Paper: PMC7058068
Gene lists read by software from the paper's tables and supplementary files (Rummagene). Names were converted to human gene symbols, whatever the organism studied; row order is not kept.

Column: 41598_2020_Article_61096.nxml--Unnamed_0
Caption: SANS profiles measured at **2**  Chemical composition of 10% w/w emulsifier creams prepared with either deuterated d33-hexadecanol (C16OH), d37-octadecanol (C18OH), d25-SDS or d10-1,5-pentanediol (1,5-C5OH2) in contrast matched water, or all protiated components in 100% D2O. The deuterated chemicals in these formulations contain either 100% deuterated chemicals (C6, C7, C9 and C11) or a 50% mix of protiated and deuterated chemicals (C3, C4, C5, C8 and C10). Formulations detailed here were prepared by Method B; see textC3C4C5C6C7C8C9C10C11C12C13
Genes (8): C3 C12orf57 C9 C7 C6 C5 SUPT20H C4A
